Paper: PMC10714177
Gene lists read by software from the paper's tables and supplementary files (Rummagene). Names were converted to human gene symbols, whatever the organism studied; row order is not kept.

Column: mmc1.docx-0-ANKRD26
Caption: NGS target enrichment solution (Twist BioScience) following the manufacturer’s instructions with a 67-gene panel (**Supplemental Table 1**)  Supplemental Table 1 and Supplemental Figure 1
Genes (11): CALR, BCOR, BRAF, CEBPA, BCORL1, ASXL1, ASXL2, CSF3R, ATRX, CRLF2, CBL

Column: mmc1.docx-0-CUX1
Caption: NGS target enrichment solution (Twist BioScience) following the manufacturer’s instructions with a 67-gene panel (**Supplemental Table 1**)  Supplemental Table 1 and Supplemental Figure 1
Genes (11): GATA2, DNMT3A, DDX41, GNAS, GATA1, ETV6, GNB1, FLT3, EZH2, HRAS, ETNK1

Column: mmc1.docx-0-IDH1
Caption: NGS target enrichment solution (Twist BioScience) following the manufacturer’s instructions with a 67-gene panel (**Supplemental Table 1**)  Supplemental Table 1 and Supplemental Figure 1
Genes (11): KRAS, KIT, IL7R, IL2RG, IDH2, JAK1, IKZF1, JAK3, JAK2, KDM6A, MPL

Column: mmc1.docx-0-NF1
Caption: NGS target enrichment solution (Twist BioScience) following the manufacturer’s instructions with a 67-gene panel (**Supplemental Table 1**)  Supplemental Table 1 and Supplemental Figure 1
Genes (11): PAX5, PHF6, NRAS, RIT1, PTPN11, NFE2, SAMD9, NPM1, PPM1D, RAD21, RUNX1

Column: mmc1.docx-0-SAMD9L
Caption: NGS target enrichment solution (Twist BioScience) following the manufacturer’s instructions with a 67-gene panel (**Supplemental Table 1**)  Supplemental Table 1 and Supplemental Figure 1
Genes (10): STAG2, SH2B3, SRP72, SETBP1, STAT3, SMC3, SF3B1, STAT5B, SMC1A, SRSF2

Column: mmc1.docx-0-TERT
Caption: NGS target enrichment solution (Twist BioScience) following the manufacturer’s instructions with a 67-gene panel (**Supplemental Table 1**)  Supplemental Table 1 and Supplemental Figure 1
Genes (6): WT1, TP53, TET2, UBA1, ZRSR2, U2AF1
